Paper: PMC11260623
Source: Rummagene, which extracts columns of genes from supplementary tables. Genes are given as human symbols even where the study used another organism, and not in the table's order.

Column: Table_1.xlsx-Table_S2-Unnamed_12
Genes (831): A1BG, ABAT, ABCC11, ABCG1, ABR, ACADM, ACAP3, ACBD5, ACOX3, ACSBG2, ACTA1, ACTL8, ACVRL1, ACYP2, ADAMDEC1, ADAMTS14, ADAMTS19, ADAMTS2, ADARB2, ADCY2, ADCY9, ADGRA1, ADGRA2, ADGRD1, ADGRE1, ADGRL3, AFF3, AGAP1, AGPS, AGRN, AHRR, AIG1, AKAP12, AKR7A2, ALK, ALPK3, AMN, AMZ1, ANK3, ANKH, ANKRD24, ANXA10, AOAH, AOPEP, AP2A2, ARHGAP26, ARHGAP28, ARHGEF3, ARHGEF7, ARID5B, ARL11, ARRB1, ASAP2, ASIP, ATF2, ATF6, ATP10A, ATP1B2, ATXN1L, B3GALT2, B3GLCT, BABAM2, BAGE5, BAHCC1, BAIAP2L1, BANP, BCL11A, BFAR, BNIP1, BRD2, BRF1, C4orf46, CA10, CACFD1, CACNA2D4, CACNG2, CADPS, CALHM2, CAMKK2, CAMTA1, CAPN1, CASP9, CATSPERB, CATSPERT, CBFB, CBX2, CC2D2B, CCDC152, CCDC171, CCDC3, CCDC88C, CCT8, CD9, CDCA2, CDH4, CDHR1, CDHR5, CDK15, CDK6, CDYL, CEACAM7, CELF5, CEMIP, CEP295, CERS5, CFAP126, CFAP206, CFAP251, CFAP54, CFAP74, CFDP1, CFHR4, CHAMP1, CHCHD2, CHD6, CHD9, CHLSN, CHMP4C, CHRNE, CHST11, CLEC3B, CLIC6, CLNK, CLSTN2, CNTNAP3, COL18A1, COL5A1, COL6A6, COL9A3, COPB1, CORO2A, COX6B1, COX7A1, CPA5, CPNE4, CPSF4L, CPZ, CRCT1, CRNN, CRPPA, CRYL1, CRYZ, CSNK2A3, CTCFL, CTNNA1, CUL2, CYP1B1, CYP26C1, CYP2E1, CYP4F11, CYTH2, DAG1, DBNL, DCAF5, DCDC2, DDC, DEFB115, DEFB116, DEFB118, DEFB119, DEFB121, DEFB123, DEFB125, DEFB127, DEFB128, DEPTOR, DES, DEXI, DIAPH3, DIP2C, DLG2, DLGAP4, DLL1, DNAAF1, DNAH5, DNAI2, DNAJB13, DNAJB6, DNAJC24, DNHD1, DPP6, DSCAM, DTD1, DTHD1, DTNA, DUSP22, DUXA, DYNC1I1, DYNC1LI2, DYRK2, DZANK1, EBF1, ECRG4, EHF, EID2B, ELMO1, ENTPD4, EPAS1, EPHB4, ERAP1, ERG, ERICH3, ESR2, ESRRB, EVI5L, EXOG, F10, F11, FAM178B, FANK1, FARP1, FBRSL1, FBXO31, FCN1, FERMT1, FHIP1A, FHIT, FLG, FLG2, FLYWCH1, FMN2, FMOD, FNDC1, FNIP2, FOLH1, FOXG1, FOXM1, FREM2, FXN, FYN, GABBR1, GABBR2, GABRG3, GALNT7, GAPDHS, GBE1, GCC2, GCFC2, GCSAM, GDF7, GDPD1, GLT1D1, GNAO1, GNAS, GNG2, GNRHR, GPATCH3, GPHN, GPR25, GPR39, GPRC6A, GRAMD1C, GREB1, GRIA1, GRIN2D, GRM1, GRM4, GSK3A, GSTM1, GSTO2, GSTT1, H2AC16, H2BC3, H3C3, HACL1, HAX1, HBM, HCK, HDGFL3, HEMGN, HEMK2, HEY2, HHAT, HIVEP3, HLA-A, HLA-B, HLA-C, HLA-DQB1, HLA-DQB2, HLA-DRB1, HMG20B, HOGA1, HOOK2, HORMAD2, HPDL, HPS4, HS3ST4, HSPB9, HSPE1, HTR1A, ICAM5, IDO1, IFIT1, IFITM3, IFNLR1, IGF2BP2, IGSF10, IL15RA, IL18RAP, IL1R2, IL1RAP, IL23R, IL36B, INHBA, INPP5A, INPP5F, INSIG1, INSL6, INTS7, IQCE, IQSEC3, IRX1, IRX2, ISX, ITGA8, ITGB2, ITGB6, ITPRIP, IWS1, IZUMO2, JAK2, JPH3, JRK, KANSL1, KATNAL1, KCNA6, KCNJ3, KCNK10, KCNT1, KDM5A, KHDC1, KIAA0040, KIAA0319, KIR2DL4, KLB, KLC1, KLF11, KLF12, KLHDC7B, KLHDC8A, KLHL2, KLHL6, KNDC1, KPLCE, KPNA2, KRABD3, KRT77, KRTAP19-2, KRTAP20-3, KRTAP20-4, KRTAP21-1, KRTAP21-3, KYNU, LAMA3, LANCL2, LARGE1, LCE2A, LCE2B, LCE2D, LCE3A, LCE3C, LCE3D, LCE3E, LCE4A, LCE5A, LCN10, LDB2, LGALS8, LHFPL2, LHX8, LILRA1, LILRA2, LILRB4, LIN28A, LMF1, LOXL1, LRIT2, LRRC14, LRRC27, LRRC34, LRRTM3, LSM7, LTF, LYNX1, LYPD1, LYPD3, LYST, LZIC, MACF1, MAFK, MAP3K1, MAPK14, MAPK8IP1, MAPT, MARVELD2, MBD3L1, MCPH1, MDGA1, MED16, MED6, MEI4, MEOX2, MET, MFSD6L, MGAT5B, MKLN1, MKRN2OS, MLF2, MME, MPZL3, MROH6, MRPL13, MRPL21, MRPL28, MRPL57, MRPS33, MS4A14, MTFR1L, MTLN, MUC4, MX2, MYADML2, MYF5, MYH11, MYH15, MYO16, MYO1C, MYO1G, MYOM2, MYORG, NADSYN1, NALF1, NAPB, NAPRT, NAV1, NCAM1, NCAPG2, NDC1, NDNF, NDRG4, NDUFA2, NDUFAF1, NDUFC1, NDUFS1, NDUFS4, NEK11, NFIB, NFYA, NFYC, NGEF, NHLH2, NHSL1, NISCH, NKAIN1, NKX6-3, NLRP11, NLRP13, NLRP3, NLRP4, NLRP5, NLRP8, NLRP9, NODAL, NOP56, NPFFR1, NRG3, NRP1, NRXN1, NSG1, NT5M, NTPCR, NUDT13, NUDT6, NXN, OBI1, OBSCN, OCA2, ODF2L, OMG, OPCML, OR10T2, OR11G2, OR1B1, OR1L1, OR1L3, OR1L4, OR1L8, OR1N1, OR2Z1, OR4A15, OR4A16, OR4B1, OR4C12, OR4C15, OR4C16, OR4C45, OR4C6, OR4K1, OR4K13, OR4K17, OR4K2, OR4L1, OR4N4, OR4P4, OR4S2, OR5D14, OR5D16, OR5D18, OR5L1, OR6T1, OR7D4, OR8U8, ORAI2, OSBP2, OSBPL1A, OTOF, OTULINL, OVCH2, P3H2, PAFAH1B1, PAIP1, PAQR4, PAQR6, PARD3, PBK, PBX1, PBX3, PCDHA11, PCDHA2, PCDHA4, PCDHA6, PCDHA7, PCDHA8, PCDHB4, PCDHGA2, PCDHGA7, PCGF3, PDE11A, PDE4D, PDE5A, PDE8A, PDXK, PDZRN4, PEG3, PERM1, PEX5L, PGGHG, PHACTR3, PIEZO1, PIGO, PIGQ, PIGZ, PIK3R6, PINK1, PITPNB, PITPNC1, PITRM1, PIWIL1, PKD1L2, PLAC9, PLEC, PLEKHH1, PLOD2, PLRG1, PNLIPRP2, PNPLA7, PNPT1, POLL, POMGNT2, POTEA, PPIE, PPP2R2C, PRELID3B, PREPL, PRIM2, PRKAG2, PRKAR1B, PRKCE, PRKCQ, PROX2, PRR16, PRSS55, PSEN1, PSORS1C1, PTCH2, PTPN14, PTPN6, PTPRG, PTPRN2, PTPRT, PTPRU, PTS, QNG1, RAB17, RAB1B, RABGAP1L, RADIL, RAI1, RASGRF2, RASGRP3, RBFOX1, RBFOX3, RBSN, RFLNA, RFPL2, RFPL4B, RFX4, RGS17, RHBDF1, RHOBTB1, RIMBP2, RIPK4, RNF126, RNF187, ROBO2, ROBO4, ROR1, ROR2, RPH3AL, RPL31, RPS6KA2, RPS6KB2, RPSA, RPSA2, RPTOR, RUFY1, RUFY3, RUNDC1, RXRB, RXYLT1, SACK1F, SAMD12, SAPCD2, SARDH, SART1, SC5D, SCARF2, SCART1, SCD, SCGB2B2, SDK1, SEC14L4, SEMA6D, SETD9, SGSM3, SHANK2, SHISA6, SHISA7, SHLD2, SIGLEC5, SIM2, SLC13A3, SLC13A4, SLC14A2, SLC15A4, SLC22A14, SLC22A23, SLC24A4, SLC25A12, SLC39A3, SLC43A1, SLC5A5, SLC6A17, SLC9A3, SLITRK5, SMAD2, SMIM21, SMN1, SMURF1, SMURF2, SMYD2, SMYD3, SNRPA, SNTB1, SOD2, SORBS2, SPATA2, SPATA31H1, SPC24, SPON2, SPRED2, SRGAP1, ST6GALNAC3, ST8SIA4, STARD13, STAU2, STK38L, STON1-GTF2A1L, STX4, STX8, SYCP2L, SYNE1, TACC1, TAF1C, TAF7, TAFA1, TAFA5, TANC1, TAS2R19, TBPL2, TCERG1L, TECTA, TFDP1, TFDP2, TH, THRB, TIFAB, TIMP2, TJP3, TMCC3, TMED10, TMEM131L, TMEM150C, TMEM167B, TMEM18, TMEM184B, TMEM240, TMEM256, TMEM63B, TMEM63C, TMEM64, TMEM9B, TMPO, TMPRSS11D, TNFAIP8, TNRC6B, TNRC6C, TNS3, TNXB, TOM1L2, TOR4A, TP53AIP1, TPO, TPTE2, TRAK1, TRAPPC10, TRAPPC12, TRAPPC9, TRIM31, TRIM48, TRIM61, TRIM62, TRIM66, TRIO, TRIP13, TRMT10B, TRMT10C, TSHZ3, TSNARE1, TSSK6, TTC34, TTLL5, TTYH2, TUBA3C, TXNL4A, TXNRD1, TXNRD2, TYW3, U2AF1, UBAP2L, UBASH3A, UBASH3B, UBE3C, UBOX5, UBQLN3, UBXN6, UHMK1, UMOD, UMODL1, UNC13D, UNC5D, UNCX, UQCC2, URM1, USH1G, USP29, VAV1, VMO1, VOPP1, VPS28, VPS52, VSTM2L, WDR27, WNT3, WNT5A, WWC2, WWOX, XIRP1, ZBED3, ZBTB20, ZFAND2A, ZFAT, ZFP2, ZFP28, ZFP42, ZFYVE28, ZG16B, ZIM2, ZIM3, ZNF211, ZNF229, ZNF232, ZNF266, ZNF283, ZNF365, ZNF469, ZNF471, ZNF479, ZNF492, ZNF502, ZNF528, ZNF559, ZNF578, ZNF581, ZNF596, ZNF624, ZNF667, ZNF679, ZNF681, ZNF714, ZNF716, ZNF718, ZNF727, ZNF735, ZNF79, ZNF835, ZNF862, ZNF98, ZNRF1, ZSCAN25, ZSCAN30

Column: Table_1.xlsx-Table_S4-Unnamed_10
Genes (443): ABCG1, ACVRL1, ADAMTS19, ADAMTS9, ADARB2, ADCY8, ADGRD1, AGAP1, AGBL4, AHRR, AKR1C8, AMN, ANGPTL6, ANKRD11, ARHGAP15, ARHGAP24, ARHGAP28, ARHGEF3, ARL6IP4, ARRB1, ASAP2, ASIC2, ASIP, ATF6, ATXN1L, BAGE5, BMP7, BNIP2, BRD2, C11orf87, C16orf89, C1QC, C3, C4orf17, C4orf46, CACNG2, CADPS, CALCOCO1, CAMKMT, CAMTA1, CATSPER1, CBLN4, CBX2, CCDC88C, CCSER1, CD9, CDH4, CDYL, CEACAM7, CEP85L, CFAP206, CFAP65, CHD6, CHL1, CHLSN, CHST8, CLIC6, CMA1, COL18A1, COL5A1, COL6A6, COLEC11, CORO2A, COX7A2, CPA5, CPNE4, CPZ, CRPPA, CRYAB, CSMD1, CTCFL, CTNNA1, CYP2E1, CYP4F12, DCDC2, DDC, DEFB115, DEFB116, DEFB118, DEFB119, DEFB121, DEFB123, DEFB125, DEFB126, DEFB128, DGKI, DIAPH3, DIP2C, DLGAP4, DNAH9, DNAI1, DNAJB6, DSCAM, DTNA, DUSP22, EHF, ELMO3, EMC4, ENTPD4, EPAS1, EPHA10, ESRRG, EXD2, F13A1, FAM24A, FANK1, FARP1, FAT3, FCRL3, FLG, FLG2, FNDC1, FNIP2, FREM2, GABBR1, GABRG3, GALNT7, GAREM1, GATA4, GCNT1, GCOM1, GCSAM, GHR, GLYAT, GNAO1, GNG2, GPRC6A, GRM4, GSTM1, HEPACAM2, HLA-DQB2, HLA-DRB1, HLA-F, HOGA1, HOOK2, HRNR, HYDIN, IDO1, IFNL4, IGF2BP2, IL1R2, INSIG1, INSL6, INTS7, IQCE, IWS1, IZUMO2, JAK2, JRK, KALRN, KATNAL1, KCNT1, KCTD16, KDM5A, KIAA0040, KIR2DL4, KIR3DL2, KLC3, KLF12, KLHL2, KNDC1, KPLCE, KPRP, KRTAP11-1, KRTAP13-1, KRTAP13-3, KRTAP13-4, KRTAP15-1, KRTAP19-1, KRTAP19-2, KRTAP19-3, KRTAP19-4, KRTAP19-5, KRTAP19-6, KRTAP19-7, KRTAP20-1, KRTAP20-2, KRTAP20-3, KRTAP20-4, KRTAP21-1, KRTAP24-1, KRTAP25-1, KRTAP26-1, KRTAP6-1, KRTAP6-2, LAMA3, LANCL2, LARGE1, LCE1C, LCE2A, LCE2B, LCE2D, LCE3E, LCE4A, LCE6A, LCTL, LINC02210-CRHR1, LMOD1, LOXHD1, LRAT, LRIT2, LSM7, LYNX1, MAB21L4, MAGI2, MAP2K3, MAP3K1, MAPK14, MBD3L1, MCPH1, MEF2C, MET, MGAT5B, MICAL2, MKRN3, MLF2, MME, MPZL3, MRI1, MRPL13, MRPL28, MRTFA, MS4A14, MUC16, MUC4, MYH15, MYO16, NAPB, NDN, NDUFS4, NLRP11, NLRP13, NLRP4, NLRP5, NLRP8, NLRP9, NODAL, NRG1, NRP1, NRXN1, NUDT6, NUDT7, NXN, OCA2, OLAH, OR11H4, OR11H6, OR1B1, OR1F1, OR1J4, OR1L1, OR1L3, OR1L4, OR1M1, OR1N1, OR2C1, OR2G6, OR2Z1, OR4A15, OR4A16, OR4B1, OR4C11, OR4C12, OR4C15, OR4C16, OR4C3, OR4C45, OR4C6, OR4K1, OR4K13, OR4K17, OR4K2, OR4L1, OR4N4, OR4P4, OR4S2, OR5D13, OR5D14, OR5D16, OR5D18, OR5L1, OR5L2, OR6B2, OR7D4, OTULINL, PAIP1, PAQR4, PARD3, PATJ, PAX5, PAX7, PBX1, PCDHA1, PCDHB14, PCDHB16, PCDHB8, PCDHGA2, PDE1A, PDE1C, PDE4DIP, PDE5A, PDILT, PDXK, PEG3, PHACTR3, PIK3R6, PINK1, PITRM1, PLA2G4D, PLA2G6, PLEKHA7, PNKD, PNPLA1, POLR2F, POTEC, PPP2R2C, PRAMEF1, PRKAG2, PRKAR1B, PRKCH, PRKN, PRSS55, PSORS1C1, PTPN6, PTPRT, RAB43, RADIL, RARG, RASGRP3, RBFOX1, RBFOX3, RBSN, RDH12, RFPL4B, RIMS2, RNF187, ROBO4, ROR1, ROR2, RPH3A, RPH3AL, RPL31, RPS6KC1, RPTOR, RUNX1T1, SC5D, SCART1, SCGB2B2, SCHIP1, SCN5A, SCN8A, SGSM3, SHANK2, SHISA6, SLC12A5, SLC15A5, SLC22A14, SLC22A23, SLC24A4, SLC39A3, SLC39A4, SMURF1, SOD3, SORBS2, SORCS2, SORCS3, SPATA2, SPO11, SPRED2, SPSB4, STARD13, STK38L, STON1-GTF2A1L, STRA6, STX2, SYBU, SYCE1, SYCP2L, TAFA1, TAFA5, TANC1, TBC1D14, TCERG1L, TCHHL1, TH, TIFAB, TIMP2, TMED10, TMEM18, TMEM184B, TMEM63C, TMEM9B, TMOD3, TMPO, TNR, TNXB, TOM1L2, TPTE2, TRAK1, TRAPPC10, TRIM48, TRIO, TRMT10B, TRUB1, TSNARE1, TTC34, TUBA3C, TULP4, TXNL4A, TXNRD1, UBASH3A, UHMK1, UNC13D, UQCC2, URM1, USP29, VARS2, VAV1, VN1R4, VOPP1, VPS28, VWA3B, WBP1L, WDR27, WWC2, WWOX, ZBED3, ZG16B, ZIM2, ZIM3, ZNF229, ZNF479, ZNF559, ZNF624, ZNF679, ZNF714, ZNF716, ZNF718, ZNF727, ZNF735, ZNF804B, ZNF99, ZSCAN18
